Paper: PMC8851871
Gene lists read by software from the paper's tables and supplementary files (Rummagene). Names were converted to human gene symbols, whatever the organism studied; row order is not kept.

Column: NIHMS1760998-supplement-Supplementary_tables.xlsx-Table_S8-Unnamed_6
Caption: The primary SA meta-analysis comprised 18 cohorts (**Table S1**)
Genes (42): ELAVL4, H4C13, SLC6A9, H2BC15, FOXP1, LUZP2, BTN3A2, CACNG2, B4GALT2, ENOX1, TMIGD1, SEMA6D, ARTN, PDE4B, ABHD15, TTC12, FURIN, LCA5L, UGGT2, SDK1, MYO18A, ERC2, HS6ST3, CREB3L4, TAFA5, SPATA19, PCLO, POU6F2, PFKFB2, DRD2, FBXO10, H1-5, SLC6A4, DCUN1D5, BTN2A1, DCC, OR2B2, ZKSCAN4, CLIC1, LAMA2, SLC39A1, SGCD

Column: NIHMS1760998-supplement-Supplementary_tables.xlsx-Table_S11-Unnamed_1
Caption: The primary SA meta-analysis comprised 18 cohorts (**Table S1**)
Genes (16): NUFIP2, YOD1, GTF2H3, BMERB1, RAB3IL1, CPD, MKRN1, DCC, ZNF804A, POLR1E, YWHAG, FURIN, TTLL12, ERC2, MYO18A, BACE2
